Paper: PMC2642589
Source: Rummagene, which extracts columns of genes from supplementary tables. Genes are given as human symbols even where the study used another organism, and not in the table's order.

Column: v1.xml-Table_2-Marker
Genes (5): CD86, CD14, CD83, CD58, CD80
